Gene lists read by software from the paper's tables and supplementary files (Rummagene). Names were converted to human gene symbols, whatever the organism studied; row order is not kept.

Genes (13): CD14 MME CD58 PTPRC CD38 ANPEP IL3RA CD19 ITGA6 CD33 NCAM1 KIT CD34
Column: CYTO-101-57-s002.docx-1-FLOW_ANTIBODIES
Caption: this study from the Biobank. Clinical characteristics for each patient are shown in Table **S1**  Table S1 Patient characteristics of pediatric B‐ALL samples at time of diagnosis Table S2. Flow panels and instrument details Table S3A. Details of subpopulation‐specific phenotypes and their abundance levels in leukemic population Table S3B. Details of subpopulation‐specific bone marrow burden. Table S3C. Details of flow assay sensitivity  Click here for additional data file

Paper: PMC9292200
